Paper: PMC5341419
Source: Rummagene, which extracts columns of genes from supplementary tables. Genes are given as human symbols even where the study used another organism, and not in the table's order.

Column: 13045_2017_Article_432.nxml--Direct_targets
Caption: An overview of the described miRNA-mRNA interaction can be found in Fig. **1**  miRNAs implicated in T-ALL biologyCYLDBIM, CYLD, PP2A, PRKAA1, PTENBIM, PHF6, PTENPDCD4HBP1NOTCH1BIM, FBXW7, IKZF1, NF1, PTENTAL1PHF6cAMP, GRα, PKA–JunBMYBHBP1, MYBEGR1, NRARPERGSOX4ETS1FBXW7c-MYCRB1
Genes (12): CYLD, ERG, ETS1, FBXW7, HBP1, MYB, NOTCH1, PDCD4, PHF6, RB1, SOX4, TAL1
